Paper: PMC4691082
Gene lists read by software from the paper's tables and supplementary files (Rummagene). Names were converted to human gene symbols, whatever the organism studied; row order is not kept.

Column: ijms-16-26135.nxml--Gene
Caption: MYOC, OPTN and LOXL1 in Saudi POAG cases has also provided negative results [102,105]. **Table 2**  Possible pathogenesis role of various genes associated with POAGPLXDC2TMTC2ZP4SRBD1ELOVL5CAV1/CAV2CDKN2B-ASTMCO1SIX1NCKAP5ABCA1AFAP1GMDSCDC7FNDC3BGAS7ABOFAR2GGA3PKDREJARHGEF12ATOH7SALL1RFTN1CARD10COL5A1ZNF469AKAP13COL8A2NTMAPOECHEK2FBN1GSTT1NTF4OPA1PAX6SIX6TLR4TNFαVAV2LOXL1Zp4TP53NOS3CATSOD2OPTNTTPARBP1MTHFRGPX4SEC14L2SLC23A1PMM2SLC23A2
Genes (53): ABCA1, ABO, AFAP1, AKAP13, APOE, ARHGEF12, ATOH7, CARD10, CAT, CDC7, CHEK2, COL5A1, COL8A2, ELOVL5, FAR2, FBN1, FNDC3B, GAS7, GGA3, GMDS, GPX4, GSTT1, LOXL1, MTHFR, NCKAP5, NOS3, NTF4, NTM, OPA1, OPTN, PAX6, PKDREJ, PLXDC2, PMM2, RBP1, RFTN1, SALL1, SEC14L2, SIX1, SIX6, SLC23A1, SLC23A2, SOD2, SRBD1, TLR4, TMCO1, TMTC2, TNF, TP53, TTPA, VAV2, ZNF469, ZP4
